Source: Rummagene, which extracts columns of genes from supplementary tables. Genes are given as human symbols even where the study used another organism, and not in the table's order.

Genes (5): CCR5, PTPRC, MYOD1, IL2RG, B2M
Column: mmc4.xlsx-Foglio1-Unnamed_2
Caption: cells was highly decorated by de novo DNA methylation (>80% on average) (Figure 5B; **Table S4**)  Table S4. List of Primers Used in this Study, Related to the Figure 6Provided as a media file

Paper: PMC5039111
